Paper: PMC5778490
Gene lists read by software from the paper's tables and supplementary files (Rummagene). Names were converted to human gene symbols, whatever the organism studied; row order is not kept.

Column: e-74-00072.nxml--Unnamed_0
Genes (5): C12orf57, C4A, C5, C6, C9
